Paper: PMC4659159
Gene lists read by software from the paper's tables and supplementary files (Rummagene). Names were converted to human gene symbols, whatever the organism studied; row order is not kept.

Column: 12865_2015_134_MOESM4_ESM.xlsx-Kasumi-1-HGNC_unique
Genes (1112): NDUFS3, CLEC11A, DHCR7, NACA, RPS29, WDR36, TRA2B, PLOD1, RPS17, LRRFIP1, RPN2, SCAMP3, GLO1, PRPS2, ATP6V1A, CCT8, STAT3, RPSA, NDUFB6, UCHL5, BCLAF1, AIFM1, ITGB6, FKBP3, FKBP1A, PKM, FLNA, VCP, DHX15, TMEM33, ATP5F1C, HNRNPM, PSMD4, ERO1A, TARDBP, DDX17, PSMD14, GNG2, PPIB, PTBP1, CTSG, NAP1L4, GAA, OAT, RPL7L1, MCM3, TOMM22, PSMB6, TPR, PPP2R1A, SF3B1, RPL23, MOGS, GPX1, MYO1G, RPL35A, NANS, TRA2A, HADHB, WDR74, HACL2, RPL19, SERPINB1, CCDC47, ALDOA, SLC25A11, GTPBP4, RNF213, HDGF, PLRG1, PRMT5, CLTC, RPS15, PPA1, SOD2, RUVBL2, RAB14, VDAC1, ARHGEF1, TLN1, TIMCC, RPL35, ATP5F1E, TMSB4X, RPS14, NADSYN1, RPL34, PRPF8, COMT, RPS6, ESD, FMNL1, LMNB1, GULP1, RRP15, RPL17, APOE, U2AF2, RPLP1, CA2, NASP, ARPC2, FAM107B, ARPC3, ESYT2, RPL22, STOM, PDCD6IP, RBM39, PPP1CA, MYL6, COLGALT1, SF3B2, IQGAP1, FERMT3, USP5, MYDGF, PSMA2, SERPINF2, RRP1B, UPF1, RPS16, PSMD1, RPS28, GHITM, MACROD1, UQCRFS1, RPIA, MCCC2, PSMA6, FARSB, APLP2, MAN1A1, TXNDC5, HNRNPA1, VDAC2, UBE2M, RPL14, ITGB1, GDI2, HAT1, NDUFS2, MINPP1, COTL1, KPNA2, RBM3, PGM1, C1QTNF4, HSPD1, PPT1, APOB, GSTP1, THOC2, GANAB, PHGDH, RPL27A, NOP56, PPP5C, P4HA1, GALNT2, VARS1, UBR4, SNRPD1, CAPZB, SMC1A, MAGED2, HNRNPD, SEC13, PEBP1, PFN1, HMGA1, BZW2, SF3B3, CAPRIN1, SAFB, FTL, IVD, MSN, SCCPDH, ALDH18A1, YWHAB, RPL4, TPM3, NSUN2, HDLBP, NOP58, RPS8, ZYX, MTREX, DDX18, GNAI2, TKT, CD44, RCN1, ILF2, FUBP1, ETFA, TOP1, SAMM50, PRPF38A, FEN1, HSD17B12, HNRNPK, SNRNP70, LBR, RPA1, TALDO1, CAT, KIT, ATP5PB, SLC25A10, DDX24, CAPZA1, RAB18, HK2, NAPA, NPLOC4, RUNX1T1, SLC1A5, TFRC, HEATR1, PDCD10, ITPR2, EIF4H, ALYREF, RPL12, EIF6, COPA, GSS, PDCD5, FDFT1, MLEC, SHMT2, UBE2N, MGMT, GMPS, PGAM1, SRP14, HINT1, HADHA, ASB7, CORO1A, RPS25, SARNP, DDX3X, CASP3, RRBP1, TCP1, AKR1A1, GART, EDF1, MAN2A2, SDHA, PSMB2, DARS1, XPO1, RBBP4, ELAVL1, BTK, MRI1, LGALS3BP, DERL1, TARS1, EXOC7, PSMA5, CSK, GCN1, SERPING1, CDC42, C4B, SNRPA, PYGL, NDUFAF2, CREG1, NOL6, TBCA, HNRNPUL1, S100A11, EFTUD2, CHCHD3, PRKAR1A, PGLS, SMU1, CORO1C, SELENOH, COX6C, SERPINH1, PDIA3, YWHAH, MCM2, PAICS, DNM1L, WARS1, AGT, YARS1, EIF3I, LAMTOR1, NUDC, CYB5B, DDX5, RBM22, FKBP4, PNN, RPS10, MKI67, G6PD, XRCC6, CHD4, PAFAH1B3, PSMD11, PCBP1, HIBADH, DNAJC13, RAB5C, ARPC5, RPL9, FTSJ3, MAPRE1, PDLIM1, HSPA4, SNU13, LMAN2, NDUFB10, PNPO, MYH9, RPL27, PTRH2, ITGA5, DECR1, RPS19, CSDE1, SRPRB, PCK2, DLD, UBE2L3, RCC2, RPS2, RPL5, ABCB10, HSPE1, RHOG, CCT5, RPS3A, GRSF1, GNS, SSRP1, TXNDC17, KTN1, LARS1, EIF4A1, CCT6A, PPIA, AKR7A2, TRIR, RRM1, XRCC5, FARSA, SERPIND1, PCYOX1L, TYMS, CCAR2, SIGMAR1, VASP, ATP5PO, TRIM28, HNRNPL, APMAP, NOLC1, PITPNB, SSR1, LMNA, CDK6, MRPS17, MAPK14, BLMH, NAE1, ACTL6A, ACTR3, PAFAH1B2, EIF5, NPEPPS, OTUB1, EIF3H, IFI16, PRDX4, IARS1, RPL18A, MYBBP1A, P4HB, ATP5ME, ZC3H15, PSMD8, NMT1, EIF3B, FH, RPL7, GNAI3, PTGS1, TTLL12, RNASET2, DOCK2, ENPP2, GLB1, PDS5A, ZMPSTE24, LRRC59, ANXA5, HSPA6, RNH1, GGH, CDKN2C, DDX50, RPS7, CTSC, PDIA6, PPAT, ANXA11, NPM1, LGALS9, NUP43, RPS13, PFKL, DNAJC9, ENO1, EBP, IDI1, CAD, ZSWIM9, QSOX1, PGD, KRT2, EIF5B, TRMT112, DIAPH1, AP1M1, UAP1, SMCHD1, FUS, S100A4, MAN2A1, GSTK1, ACTR2, COPE, HSPA14, SMC4, ARHGEF2, IMMT, CYB5R3, H1-10, ATP5F1B, UQCRQ, AIMP1, NDUFS1, SRSF2, TXNL1, LONP1, RAE1, ERLIN2, RPS23, DAD1, PDHB, CMSS1, HNRNPH3, RALY, VRK1, FSCN1, ADSS2, UMPS, HSPH1, DLST, NCLN, ALDH16A1, PITRM1, C5, NDUFB9, PNO1, WIPF1, FASN, EIF2S1, TOP2B, UQCRC1, ATP5PD, RPL38, U2AF1, KHSRP, SLC25A3, ADSL, RPS20, EWSR1, SNRPB2, EEF2, ECH1, ENSA, ACTN4, TMSB10, RNASEH2A, POLDIP3, ADAR, TPM4, MAP4, APEX1, MTHFD1, BCAP31, DYNC1H1, PSMD5, COQ6, MTA2, PSMC2, TUBB3, FAH, ATP5MG, MAGOH, PA2G4, PFKP, UBASH3B, PGAM5, PSMA3, EZR, H1-4, PDIA5, CLTA, LAS1L, NDUFA13, PCNA, COX4I1, NAGLU, GPD2, HIBCH, HSP90B1, KARS1, SUCLG1, DHRS7, DNMT3A, ME2, HCFC1, SEC61B, BYSL, DDX27, RPS5, DCTN1, LSM4, PNP, WDHD1, PUS7, MT-ATP6, SRI, ECHS1, PLIN3, TMCO1, SERPINB6, ADH5, GRHPR, CYRIB, SUMF2, P3H1, TUFM, RPL7A, YWHAE, STAT6, ECPAS, RHOA, DNPH1, DARS2, ERAP1, NT5C2, SLC25A1, TSN, SPCS3, COX5A, HEXA, TPP2, SUMO1, RNPEP, BSG, XRN2, AK2, PGRMC2, CTSD, COQ5, HNRNPR, ERP29, RAN, CDC37, MRPS34, CANX, SNRPE, EIF4A2, PHB2, FAM162A, ANXA6, SND1, LDHA, PSMD3, NUP93, CNP, PCBD1, ZNF207, TUBB4B, RUVBL1, GCDH, COX5B, EPB41L2, PGRMC1, PLTP, DCAKD, CS, ACADM, POLR2B, NUDT21, SRRM2, GATD3, ARCN1, PHPT1, PYGB, GSTM3, ACAT1, MACROH2A1, MAGT1, TOMM70, RPLP0, POGLUT3, ATP5F1D, FABP5, ACADVL, CCT2, DMD, MDH1, SRP72, EBNA1BP2, SSB, POMGNT1, PLD4, PPP1CC, PSAT1, DYNC1I2, ATIC, PSME2, ISOC2, ACO2, STK26, RPS26, RELN, SF3B5, SNRPA1, SRPRA, SRSF7, AGPS, LYPLA1, RCC1, EIF3E, SYNGR1, SPR, YWHAZ, HMOX2, LMAN1, CPT1A, HMGB3, HUWE1, RPS11, AHCY, XPO5, TXN, HP1BP3, IPO5, SRSF6, RPL18, AZU1, LRRC47, THRAP3, PSMC3, BTF3, TCERG1, TXNRD1, NPM3, TRIM4, LASP1, GAR1, EIF3A, CDK1, GRB2, KIF5B, SNX1, VPS26A, TXNDC12, BTD, HNRNPF, NNT, VCL, RPLP2, TAGLN2, MNDA, OLA1, SERPINA1, IGF2BP3, USP14, YTHDF2, ALDH7A1, ABHD10, SH3BGRL, RPL23A, MCM5, RAB1A, DNAJC2, ARL8B, OSTF1, NRBP1, MAN2B1, CCT3, UCHL3, DKC1, SNRNP200, KDM1A, TMED10, LSM1, DLAT, TOP2A, CSE1L, PMPCA, NUMA1, EIF3G, ABHD14B, ELOC, ESYT1, ATP5F1A, G3BP2, HNRNPAB, WDR1, RAB1B, ACAA2, PRKDC, G3BP1, PSMD7, LRPPRC, RPS18, DAZAP1, PPAN-P2RY11, CNDP2, HSPA9, TUBGCP2, CCT7, SUB1, SACM1L, FAU, SSBP1, H1-5, RPL13A, ARHGDIA, ILF3, PSMB4, RAB8A, GBE1, HSPA8, PRCP, CBX3, THOP1, LARP1, NCKAP1L, HSD17B11, SERBP1, GPI, A2M, MPO, HADH, RNMT, PTDSS1, ERH, RPL24, MPHOSPH10, MSH6, TMPO, PARP1, SNRPD3, CUTA, YARS2, PSMA1, COPB1, RPL37A, SUGT1, IGF2BP2, TUBB, WDR46, MT-CO2, RPS21, MYO18A, RPL21, CYC1, SMC3, ACSL4, PSMC1, HNRNPA3, EPRS1, ARPC5L, NAMPT, MATR3, SNX5, PGK1, TK1, ATP5MK, PRDX6, DNAJA1, SMARCA5, CPSF3, STIP1, PTGES2, SLIRP, ARHGAP4, API5, VDAC3, SFXN1, DUT, SLC16A1, STMN1, HMGB2, OCIAD1, BAZ1B, RPS12, CNPY3, APBB1IP, SRP68, CHD1L, MCM7, DDX46, EEF1A1, RAB5A, RPS3, HPDL, RARS1, KATNAL2, DNTTIP2, SSR4, NAT10, HSPA5, CDV3, NUCB2, TMEM43, ACOT13, PSMB5, CAP1, LAP3, DHX9, DDOST, EIF2S3, PARK7, POLE3, SET, RANBP1, VAMP8, EIF4A3, HDHD5, EIF3L, HSD17B10, DNAJA2, DDX1, UNC13D, HNRNPA2B1, LCAT, MAT2A, PPP6R1, ACAT2, TPI1, BAX, NUCLEOLIN, KPNB1, PSMD6, UQCRC2, TOR1AIP1, PSMC6, RPA2, UGGT1, RPN1, PSMD2, CHI3L1, MIF, CSNK2A1, PRPSAP1, PLEK, LPCAT2, HNRNPU, GSTO1, CALU, SH3GLB1, CARM1, HSPB1, DNM2, MCM6, IPO4, UTP3, CSNK2B, COPB2, SLTM, PDCD4, TRAP1, IDH2, ABCD3, STOML2, CTSZ, RPL30, VAT1, ETFB, RPF2, PTMS, CACYBP, ARPC1B, EEF1D, ETF1, SF3A1, TMEM165, SFPQ, RSL1D1, PIN4, LTA4H, MTOR, IDH3B, C3, RPL6, SMARCD2, ENDOG, RPL13, YWHAG, DDX21, SERPINA5, GMFG, PRRC1, MAT2B, LAMTOR5, RNASEH2B, MCM4, NUDT19, MTCH2, GALK1, SLC3A2, RPL36, CLIC1, NAA10, CALR, SRSF1, NIPSNAP2, PRDX3, HNRNPH1, RPL32, RPL8, HDAC1, NARS1, RPL3, BRIX1, SNX2, RBM14, ST13, AHSA1, SMC2, CMPK1, SRSF3, SPTBN1, SEPHS1, IPO7, NUP160, JUP, PDCD6, NUDT5, AP2M1, CTPS1, CGAS, MYLK, SNRPD2, GLRX3, SCP2, APOD, RPL15, RPS24, RANGAP1, NDUFV1, LYZ, TIMM9, PRTN3, PABPC4, FBL, MTPN, MGAT1, COPG1, SYNCRIP, TWF2, NUP85, C4A, FCRL3, AIMP2, NAA50, EIF2A, STT3B, LYPLAL1, YBX1, NHERF1, VPS35, ARHGDIB, PCBP2, GNPDA1, EIF3F, EIF4B, GET3, YWHAQ, ERLIN1, SRSF9, SLC25A6, GOT2, RPL11, CUL2, PRPF6, CSNK2A2, RAB7A, TMED9, NIPSNAP1, TRMT10C, ABCE1, EXOSC4, CAPNS1, CRKL, GFI1, NAP1L1, DCXR, CKB, SRM, RPS9, ACOT7, TUBB6, ANXA2, GUSB, FUBP3, TPT1, GAMT, CAPN1, DRG1, SRSF4, LDHB, PRKAR2A, C1QC, NUP188, ERP44, PUF60, EEF1G, RACK1, PSME1, PRPF19, CLNS1A, IMPDH2, SUPT16H, SPTAN1, AARS1, ANXA1, TBL1XR1, RTN4, SEC23IP, EIF4E, HCLS1, ACLY, HPRT1, RPL29, RPL10A, PSMD13, PRDX1, PTMA, CLIC4, PSMA4, EEF1B2, UBAP2L, RRP12, GRK2, MDH2, SF1, PRMT1, VPS4B, ACTN1, PSMB1, HNRNPA0, XPNPEP1, HMGB1, GOT1, UBA1, HNRNPCL1, PFDN2, RANBP2, SRP9, HSP90AB1, ACTBL2, RTCB, HSP90AA1, EIF3D, PRDX5, SNRPG, MRPS5, PDCD11, TIMM50, PSMD12, RPL31, CSTB, HSD17B4, CCT4, PDIA4, TPP1, PRKRA, MAPKAPK3, ELANE, PPIL1, BUB3, C16orf89, PHB1, APRT, STT3A, STX7, LETM1, RPS15A, EXOSC2, NONO, GAPDH
